Paper: PMC7762432
Source: Rummagene, which extracts columns of genes from supplementary tables. Genes are given as human symbols even where the study used another organism, and not in the table's order.

Column: pgpm-13-767.nxml--Candidate_Gene
Caption: locus (P=0.005). The characteristics and association results of the 15 variants are displayed in **Table 2**  Association Between SNPs and LeprosyaRAB32HIF1ABATF3LACC1CTSBTNFSF15CDH18SLC29A3DEC1FLGNOD2IL18RAP/IL18R1BBS9CCDC88BIL23R
Genes (14): BATF3 BBS9 BHLHE40 CCDC88B CDH18 CTSB FLG HIF1A IL23R LACC1 NOD2 RAB32 SLC29A3 TNFSF15
